Paper: PMC8421272
Gene lists read by software from the paper's tables and supplementary files (Rummagene). Names were converted to human gene symbols, whatever the organism studied; row order is not kept.

Column: 40618_2021_Article_1522.nxml--Inflammatory_Markers
Caption: + ALPHA significantly improved several of these HFD-induced molecular alterations (Tables 4, 5 ,6, **7**)  Insulin signaling and lipid handling and metabolism genes mRNA expression (qRT-PCR) in liver extractsGLUT4IRS1STAMP2Lipid handling markersPLIN1SNAP23STX5VAMP4Lipid and intermediate metabolism markersADPNCD36DGAT2LPLPLPA2PPARαPPARγSREBP1SREBP2IGF-1AR
Genes (12): CD68 OLR1 MT-CO2 CXCL8 TLR4 GATA3 TLR2 IL10 MRC1 IL6 TBX21 CCL2

Column: 40618_2021_Article_1522.nxml--Fibrosis_markers
Genes (13): SNAI2 FN1 EDN1 SNAI1 FOXP3 COL1A1 EDNRB MMP9 TIMP2 EDNRA MMP2 COL3A1 TIMP1

Column: 40618_2021_Article_1522.nxml--Mitochondria_biogenesis_and_function_markers
Genes (9): FIS1 MFN2 UCP1 MFN1 NRF1 TFAM OPA1 SDHB SLC25A12

Column: 40618_2021_Article_1522.nxml--Insulin_signaling_markers
Genes (11): CD36 SREBF2 STX5 PLIN1 SNAP23 STEAP4 IRS1 SREBF1 VAMP4 AR SLC2A4
